Paper: PMC13575109 (part 4 of 5)
Gene lists read by software from the paper's tables and supplementary files (Rummagene). Names were converted to human gene symbols, whatever the organism studied; row order is not kept.

Column: 41467_2026_76688_MOESM13_ESM.xlsx-Table_S11-Unnamed_1
Genes (2391): NTM, SOS2, LRP4, DIS3L2, JAKMIP2, UBE2E2, JAK2, FGF2, FIG4, MTHFR, PTOV1, DPYSL5, CACHD1, SLC25A37, GHSR, SPTB, TENM3, ADAM17, SULF2, ADGRV1, RAD23A, PRKG2, PTEN, CFAP251, SLC35E2B, RPS26, UIMC1, SMARCD3, THOP1, PALM2AKAP2, IFT38, TBC1D5, PACSIN1, FGFR3, SLC25A12, CHD3, BFAR, UBASH3B, ARL13B, HR, MLLT10, PSMD3, DHFR2, FARP2, TRPM3, HOOK2, ITPR2, PRUNE1, PSME3, SYN2, SRP54, FXR1, MEF2D, CRIPT, SLC41A2, GTF3A, SLC35G2, LTBP4, SMCHD1, ARL15, PCLO, MAP4K4, EPB41L4B, ZNF678, GPR101, RBBP8, NUDT21, ZFHX3, KIF13A, RALGAPA1, CRLF3, LHFPL5, MTMR9, PDS5B, CRTC1, FGFR1, SND1, ZNF385A, KCNS3, GSS, ZBTB35, HMGB1, ENTPD6, PLD5, DCP1A, RNASEH2C, VEGFB, BLTP3A, SPPL3, JRK, CXXC5, NRIP3, COX7A2L, TUBD1, ABCE1, DYNC1I2, EHMT2, PTPRN, GNA12, POLK, TMEM219, STK39, KLF7, TLN2, RAB27B, GPR137, HUWE1, GRIN2A, ARID5B, L3MBTL3, ZNF420, TJP1, MPP3, SUN1, IFT172, CLPTM1, WBP2, EHBP1, THAP3, FAM171A1, CREB3L2, KCNJ6, ARID1A, CCDC92, NRG1, ZBTB48, HSPD1, ALKAL2, COL24A1, SYT14, PLEKHM3, MEF2C, INO80D, PSIP1, SRR, COLGALT2, ZNF589, DENND1B, DLC1, YLPM1, OGFR, ZCCHC8, CACNA1I, ANKRD28, PTPRN2, HSPA9, TSEN2, FAM177A1, TUBG2, DMXL2, TULP4, DZANK1, KIF1A, MRPS6, AOPEP, APOC1, GSK3B, ACAD10, NEBL, RC3H1, SMIM29, SCG3, CD151, FADS1, HLA-C, DNA2, GLP1R, ZFR2, ALKBH3, SPCS1, GNB5, NFU1, GABPB2, MSI2, CCDC146, DEF8, FRMD5, RAB1B, AP1S1, CDIP1, ZBTB10, ZFYVE21, KYAT3, BCAS3, MYO1E, RPL4, CEP112, PER3, SMARCC1, PPP2R1B, TTLL11, ZFYVE1, RIN2, KDM3B, ADAM11, DEPTOR, PIAS1, RNF115, ADAMTS10, PBX1, TEAD1, BAZ1B, GAB1, MAP3K1, ANKDD1A, SHISA4, ATXN2, AARS1, TRANK1, PAPPA2, NUDT6, FLOT1, ATXN2L, DPYSL4, DAGLA, ASXL1, GALNT10, TRPM7, LAMB1, SLAIN1, RIC8B, SRSF9, THSD7A, EDEM2, GPANK1, UBE3C, MLX, LMNB1, LMTK1, ERC2, GIN1, MYO6, RILPL2, LRRFIP2, TUFM, SHISAL2B, WNT2, NELFE, CWC27, KMT2E, TTC39C, PRORP, NDST3, GATB, AAR2, SLBP, CCDC148, EVI5, NRXN2, CAPZB, MGRN1, BTBD9, CAMTA1, PCNX3, DCAF16, P4HA2, TMCC1, BCL2L2, KCNQ5, LEO1, ZER1, VPS53, MROH1, RBMS3, NDUFS4, RCAN2, NIM1K, SPATA20, NKAIN1, CHCHD7, COPS7A, CEP63, XPO7, GSAP, TSNAXIP1, CTSB, SBNO1, LRRC1, XXYLT1, FBXO42, PRKD1, BHLHE41, PRPF38B, DUSP26, USP35, MBNL1, THUMPD3, KDM6B, FBXW8, SPHKAP, TBC1D22A, XYLB, UBQLN4, SLX4, RIT2, SMURF1, PLEKHG1, UBE2O, ADCY3, FGF1, KLF11, TOM1L2, HACE1, ZNF276, OLFM1, TNFSF4, TIMP2, KIAA0825, PTPN12, ACADVL, RET, ZBTB7C, PKN2, BDNF, SGCZ, SSBP2, ARAP2, SETD2, TRIM66, HDGFL3, SLC35F1, RBBP6, CUL3, BRINP1, TPM1, ZKSCAN3, NUDT3, CCDC3, YARS1, UBAP2, CDH7, KSR2, PDE8A, WWP2, PTPRM, CFL1, PCM1, CADM1, FREM1, SLC25A29, MACF1, GALNT2, MAPK12, RCC1L, RAB3GAP1, BRINP3, KCNB2, CACNA2D2, SYT3, SERTAD2, SCAMP1, LTO1, CMIP, GABRG3, GLCCI1, ITGB8, PPCDC, DTNB, CCDC171, NEIL2, MAPKAP1, IFT81, VWC2L, TCF4, PDE5A, SLC10A7, BCKDHB, YWHAZ, DNASE1, KIZ, ACVR1, ANKRD26, KLHL24, ARID4A, GSTM2, MARCHF1, WWOX, TIMM17A, ACBD5, DPAGT1, DPH1, WDR82, C15orf61, FST, STMN4, NCOA6, DLAT, AKNA, ADPGK, KBTBD3, METTL16, TTBK1, FOXO3, MCC, TCEA2, TCF12, RTN1, RAB11FIP4, PDE4B, GRM8, GPRC5B, PCSK2, ID4, HSPA12A, ANAPC1, LPA, STRN, ASXL3, SNU13, STX1B, EFR3B, ANKRD11, EDC4, PADI2, NBL1, IL13RA1, ADCY6, TBC1D24, SNRPD2, INPP4B, SETBP1, THBS3, CLEC16A, PTPRT, ZNF76, MATCAP1, TTC19, TPCN1, GNG7, RAB11B, SRRM2, CCP110, ELMO1, KCNH5, NOS1AP, ADK, ZNF268, HM13, NAV1, CYP27A1, MPDU1, MRPS21, TSPAN3, POLR3E, ZNRF3, IGLON5, GIT1, TTC27, PLPPR1, RBBP5, DPP7, MIPEP, RAB15, IFT122, PACS1, INSYN2B, GAP43, KLC1, MPI, HNRNPK, PXYLP1, MMP24, DNAJC24, OPCML, PJA2, FDFT1, TMEM176B, SELENOP, PITPNC1, PTK7, RPRD2, TKT, SLC44A2, FLNB, MYCBP, GTPBP1, NR5A2, BEND5, KDM2A, WDR74, E2F3, PC, CUEDC1, CCDC71, SMUG1, HSPA4, DDAH1, UBE4B, ID1, USP36, RSU1, DACH2, GRB10, HLA-DPB1, DOCK10, KPNA2, ZNF664, RIOK3, ANKRD10, QRICH2, ANKRD52, NADK, SF3B1, SLIT3, CNTNAP1, CCNE1, TTC38, HOMER2, NRDC, EPHA3, MED23, CCDC61, ATP2B2, LEMD2, COPG1, TBC1D13, SUSD5, NOP14, MTIF3, RAPH1, FAM53B, MSRA, CHSY1, FUBP1, ASTN2, PTPRA, CLCN6, SEZ6L2, ZNF451, RRN3, NCOR2, LRRC27, ZNF19, IMPG2, PIK3C2B, TACR3, UBE2W, SLC39A13, GABBR1, RNF123, CHORDC1, ABCA1, HSD17B12, HBEGF, KCND3, DNAH1, NELL1, CELSR2, GNG2, DUS2, MROH8, MRPL33, SCN2A, ZNF568, PIGG, ARHGAP1, HLA-DRB1, HAGHL, NKTR, DGKK, HECW2, PPP2R3A, LRIG1, TRPC7, FER, INPP5A, PTPRD, SDHD, ATXN7L1, ANKRD6, RTF1, SNTB2, HIVEP2, EDEM3, PDZRN4, SLC9B2, NRP1, PPP1R21, CADM2, RHBDD1, TOPORS, RAD52, CSK, RMDN1, CDK10, C2CD2L, SGMS1, SPTBN2, H6PD, CTDSPL, SPRYD3, ZMYM4, PRRT1, CARF, UBE2Z, SHC1, METTL8, ITCH, MAP2K1, ZNF169, DLG1, IL1RAP, ABCD2, KIAA0319L, MMD, CEP192, FNDC3B, TLCD3A, SMG6, PTBP2, ASB3, CSE1L, GALNT16, EMX2, SART1, ZMYND8, ALKBH5, TNRC6A, XKR9, FAM120AOS, MACROD2, FASTKD5, RSRC1, ATAD5, HAPSTR1, NCOR1, TNRC6B, ARMC2, TAFA2, PLAGL2, FOCAD, GOLGB1, ZNF804B, PACRG, MIGA1, ACSS1, BAIAP2, LGR4, ZCCHC4, POMC, RAB5B, ARL3, SYNE1, RSRC2, DYNC2H1, HIVEP3, UBE2D3, KANSL1, STX1A, CNNM2, RNF185, LUZP1, PIK3R3, HSD17B4, DAB1, CDC42EP3, ICA1L, TTC39B, NUS1, PARP12, SETD5, AKR1E2, KNTC1, JAZF1, PPP4R3B, PATJ, ERBB4, PLCB4, SETDB1, FAF1, MLLT3, ACO2, LRMDA, DYNC1LI2, FHIP1B, PCCB, DYRK1A, UTP4, HLA-DRA, NUP88, RPS6KL1, PPP2R5A, CHFR, NCKIPSD, TRMT11, PIGC, EPHB1, ANKRD13B, PLXNB2, HNRNPR, NAA25, WDR12, BMAL2, ABCC1, PNPT1, IP6K2, TMEM175, SENP7, MINDY2, PSMA1, SAMD8, RIPOR2, SSBP3, H4C8, TTLL7, TPST2, NEK6, RANGAP1, NGEF, CDC42, DIDO1, MOV10, TMEM106B, SLIT2, POLR2L, SLC4A10, TRIM33, TOMM40, APOE, THADA, DNAJC11, SKAP2, LMNA, DCAF12, AHNAK, MCPH1, PHF21A, CBFB, RIMS4, NSG2, PECR, BTD, OTUD7B, TCTN2, MGA, BBX, BBS4, MAP3K7CL, RFX4, STAU2, ABHD17C, SNRPC, QSOX2, EPB41L2, PRDM4, GSE1, ZFP91, NANP, DBNDD1, CHADL, GFPT1, JADE2, AKAP13, CAMKV, LRPPRC, LLPH, TNFAIP1, SLC13A3, UQCR10, RAB21, NFAT5, VPS16, DNM3, ATP13A2, HTT, LRRC4, REEP5, SNX13, AHR, MRTFB, RNF135, ENAH, SLF2, BMERB1, NDST1, NEK9, AKTIP, PNMA8A, SFMBT1, JMJD4, RMC1, PGPEP1, SYNPO2, PHLPP2, ZBTB4, UBR1, NR2F6, GMIP, INTS7, PABPC4, CSTPP1, COP1, ENHO, BICC1, CACUL1, ZNF638, DHX36, BMAL1, RABGAP1, ZMIZ1, EPHA4, METAP1D, MAP3K12, COL2A1, PNPLA2, CACYBP, HERC3, XPC, ADCY5, ERI1, ZNF853, BEND6, NT5C2, KDM4C, SCFD2, PDIA4, HERC4, BICD2, APAF1, KDM1A, LSM14A, EBPL, CDC42BPA, CUL9, AMBRA1, NPC1, WASHC5, NCOA1, ANKS3, NCAM2, HGSNAT, ZNHIT3, NFE2L1, MRTFA, ZSCAN9, LRRTM4, PIK3CB, CCHCR1, TENT4A, NF1, DOCK3, SEMA6C, SAMHD1, TMBIM1, ARHGEF3, RAD54L2, CTBP2, DENND2B, GRIN3A, CNOT12, KCNB1, CPNE1, GALNTL6, MPP2, CCSER1, AGBL4, UBP1, GBF1, TSEN15, CLOCK, NOL4L, NAA38, CTNNB1, CERS2, TUBB, PLEKHA5, RCN1, COL6A1, SORBS1, HLA-A, SP3, PCGF3, LDB2, NEB, AUH, ACSS2, NRXN1, IFT57, PEAK1, NINL, TTC39A, PCDH17, MON1B, PRMT7, ZC3H7B, PTGER3, PCDH7, ZNF280D, ACVR2B, UBXN6, ME3, ABTB3, NDUFAF2, LYRM2, SNAP47, RBPJ, ATG4B, RAPGEF6, BTRC, SNX19, PPP1R13B, ATPAF2, MYO9B, ZNF331, ZNF142, B4GALNT3, CUL4A, PLCL1, PIGQ, GRB2, CROCC, ZNF654, ZMYM2, TSNARE1, MARK3, RERG, VAC14, TTC1, TSPAN2, LYSMD2, STK24, UBE2G1, WDR35, LARS2, ZFYVE9, AK9, SNUPN, DNMT3A, RPTOR, VGLL3, P4HTM, TAFA5, GGT7, ZNF350, ZZEF1, LMO7, AFF1, ZNF689, AAK1, TBC1D8, CPNE7, CYTH1, NCKAP5L, YEATS2, DSE, AUTS2, MYO18A, CAPRIN2, HMGCR, EHMT1, VMP1, ADAM10, COG4, STXBP1, GGNBP2, TASOR, ACP2, GMDS, INPP5B, SH2B3, SEC11A, POLH, GLIS3, AP3B2, ZDHHC21, MC4R, DDX17, BCL7A, CASKIN1, HDAC7, PPP3R1, PIGU, ACOT7, PROS1, MMP24OS, HERPUD1, PXK, ITSN2, PTPRG, UXS1, KDM4B, MVP, KEAP1, STX7, BTN2A2, SENP3, ANAPC10, MAP4K5, SH3PXD2B, NME6, TRIP12, NUDCD3, ONECUT1, DOC2A, PRUNE2, SEMA6D, NRAS, TAPBP, PPM1K, PUM1, NME9, RETREG2, PLAGL1, BMP8A, FCSK, CPEB3, FNBP4, JAKMIP3, DUSP6, SPATS2L, DRG2, PPARA, ARAP1, DNAH10, DAGLB, NISCH, SPON1, WDPCP, PNKP, HACD2, TAB2, MED31, SIK3, ODF2L, FKBP4, ALMS1, ZSWIM5, ZWILCH, IGF1R, UGGT2, RRAS2, COL11A1, PIKFYVE, MYO19, NPEPPS, ZBTB20, TMEM18, FARS2, GLS2, KMT2A, ADAM23, MON1A, TRIM26, OPRM1, ZZZ3, REEP3, EMC3, MMP16, GPR61, PPP3CA, FAIM2, RMI1, LARGE1, CSGALNACT1, TNRC6C, CPEB4, PACSIN2, MRM1, ADGRL3, DIS3L, BRAP, RLF, PPARGC1A, PIP4K2A, CSNK1G2, MAPK1, PGS1, PAFAH1B2, DAB2, USP38, POLD3, AFF3, FAM13A, TBKBP1, CKB, TRAFD1, ILF3, C2orf69, MNS1, HMGXB4, ACACA, MFAP3, GPC6, CSGALNACT2, GRM5, NTRK2, MIA3, COL16A1, KLF13, PSMD13, GATAD2A, PSMC6, DNAJC6, RGS7, OLA1, SRFBP1, SKOR2, CERT1, PPM1B, UQCC5, TAOK2, SLC30A10, KLHL29, MXD4, MTERF4, PARD3, ISL1, ECE1, THRB, SAR1B, PCDH9, HLA-B, CDKN1B, PSME4, TRIM35, TSHZ2, TMOD3, SYMPK, CHD2, SPRED2, CALCR, EIF3L, PTH2R, MTSS2, DDR1, SMOC2, MAPKAPK3, ZDHHC11B, ZDBF2, EFNA1, PHACTR1, ARL8A, FBN1, TAFA4, KDM5A, ALK, EIF5A, TDRD9, SNX4, SNX29, CASTOR2, RALYL, SBF2, BRSK2, USP1, M6PR, PTP4A2, STAG1, NTNG1, ULK4, PRDM2, TYW5, MICOS10, PLEKHJ1, RHOT2, ATP2A2, DENR, UBE2I, CTNNAL1, RAPGEF2, MAP2K5, NCOA7, P3H4, CCDC12, NUP210, AFG2A, COL7A1, ABLIM3, CNTNAP2, SERGEF, ZC3H4, CRIM1, CAND2, NPFFR1, MAP2K2, PSMD5, RTN4, YKT6, CCDC91, CENPO, RUFY1, SUGP1, C1GALT1, CDC14B, RPS6KA5, TET2, GLS, DGKQ, PAK5, EXOC6, NUP93, R3HCC1L, TRPC4AP, DMAC2, NMT1, ZBTB41, MTA3, AP3D1, ARPP21, CHRNB1, KIF27, TARS2, EIF5B, CCND3, AKT3, BSN, DENND4A, DCTN2, ZNF502, ST6GALNAC5, FKBP5, ZBTB46, CCDC50, TLE3, ZNF592, DSTYK, CAMK2G, POU2F1, UNC5C, KLHL32, SH3YL1, GYG1, NTAN1, ZNF346, KMT5A, ACHE, KAT6B, ZBTB26, VSTM2L, ZNF354C, PTPRJ, DCAKD, ZNF891, PTK2B, TCF7L2, ZNF652, SLC25A44, RALGAPB, CDC25A, DCLK1, SPRYD4, PDE1A, BRWD1, ASH1L, ATAD1, KCNK3, NFIB, CCT6A, PWP1, NSMCE2, TNS1, LRFN5, ARHGEF12, GRIK2, KCNN3, DMGDH, R3HDM1, RELN, RANBP17, CYP20A1, ANAPC7, SHROOM1, DNAH14, HDAC11, EFL1, ZBTB38, SETD1A, GCAT, VARS1, PLPP3, CIPC, ULK3, LPIN2, EZH1, ERRFI1, PPP2R5C, TRAP1, SIDT1, ECRG4, MAST1, ZNF462, TAOK1, FBXO21, PLCG1, DNAJC1, RASGRF1, RABGAP1L, ATP5MC2, IPO8, ATP1A1, NFE2L2, ABHD5, UPF3A, ZKSCAN5, WWC1, SLC26A6, LRRC55, SUZ12, SWI5, CDH13, FAM167A, CHD7, MTCH2, PGK1, ATG7, ZDHHC8, INTS12, NALF1, MLXIP, SLC35D4, CHID1, FAM133B, SLC9A9, DTX1, SPOCK1, TOP1, TCTN1, SENP6, PRKAR1B, ATXN1, AKR1C2, C14orf39, MICAL2, SYT16, SKIC2, NPLOC4, PPFIA3, RGS12, TP53BP1, TCF20, NBAS, COL4A4, SHISA9, VTA1, UBR2, NCKAP5, CMTM4, ARHGEF28, GPR158, CHMP3, BAG6, PEX1, ZNF133, KCTD13, NLGN1, STAT5B, ZC3HAV1, PDE8B, DENND2A, LPL, N4BP2L1, ERICH3, DENND1A, PCGF5, TADA2A, FAM219B, FSTL5, GNAO1, FANCL, WHR1, HIP1, NT5E, ACTB, DCAF4, VPS11, CBX5, RBFOX2, MLLT11, GRID2, ZNF18, RAC1, VPS35L, ARIH2, RORB, DDX27, CPNE8, DLG4, GNAS, MCCC1, SCG5, ACAN, GATAD1, ATP6V0A2, MEGF11, TPD52L2, KCNMA1, METTL1, ANAPC13, CHD4, ECE2, TTC12, TBL2, TRIM13, MAML3, DGLUCY, MRPS14, AK5, IGF1, IRS1, GANAB, RAB27A, GPLD1, CAST, ENTREP3, NUP160, SHANK2, MAP1A, ADAMTS3, FEZ2, FAM47E, KCNH8, RAI1, ROBO2, FADS2, GLTP, IGHMBP2, SDHA, PDE3A, ARNT, NUMB, CALN1, CCND2, DGKG, MTMR3, CAMK2B, GLT8D2, CEP164, CCDC85A, EPS15, PANK4, PLD2, CHD6, PHF20, POC5, FRS3, HECTD4, DRAM1, RASAL2, MCTP1, STOX1, TMEM69, SEC24C, HCN3, VPS13C, ATP1B2, SPATA33, SPAG16, NREP, ADGRB3, LYRM4, TSC22D2, MICALL1, SP4, FAM228B, MIDEAS, GHR, SLC22A4, VIRMA, FFAR4, TMEM258, CDC123, PPP1R10, CDIPT, HRH1, PARP8, SCARB2, ALDH2, MAN1A1, PCSK7, NCK1, PRPF3, SLC41A1, ECM1, TRIM8, KIAA1328, GAPVD1, CBFA2T2, UBE2R2, NBEAL1, SLC39A11, ZNF385D, MDGA2, TNKS, MCM6, ADARB1, AMIGO2, PLCE1, STOML1, CSDE1, EML6, OCIAD2, C1QTNF3, TRPS1, SNF8, FZR1, MYO16, DNMT1, ZNF618, SHTN1, ELP3, SPTBN4, NCAM1, BCL2L13, CALCRL, LYPD6, PSMC3, JMJD1C, ELAPOR1, GOLGA3, WDR55, CLIP1, KMT2D, TANGO6, EFEMP1, ERLEC1, SFXN4, EXOG, FHIP2B, SRP14, CBX4, LHFPL3, JHY, CDC42SE1, MAML1, REEP2, MAP3K3, SLC38A9, ACLY, TNIK, UHMK1, LRP1, PPP2R2B, TSR1, SDHB, PHF3, ACTR1A, MGMT, BPTF, DICER1, SCUBE2, ZNF839, YTHDC2, OARD1, TNC, SIDT2, XBP1, NUCB2, VGLL4, C8orf34, OPRL1, PRICKLE1, TEX9, PHF2, BUD23, H2BC4, DHRS11, HYDIN, NUP85, TUSC3, SH2B1, ANK3, U2SURP, EEF1A2, ZNF785, KLHL27, SORCS3, DMD, LRP1B, ZNF644, ZSCAN2, GLT8D1, MAPT, CYP46A1, TENM4, BTN3A1, GBA1, RAPGEFL1, L3MBTL2, DAP3, STK35, DHX16, FASN, HDLBP, NR3C1, ZFP1, SLCO3A1, ANAPC4, AFF4, PRKN, CCDC62, GPR139, CRPPA, TMEM165, ARHGAP19, DCC, DCAF7, BCL9, SOCS2, LONRF2, WSCD2, GNPTAB, USP14, PDCD6IP, PHKG2, NCR3LG1, BCL2, RNH1, SRGAP3, RFX7, NYNRIN, ZNF35, CTNNBL1, MALRD1, ERGIC3, SF3B4, CSMD1, MAPK14, BABAM2, GABRB3, TFDP2, ANKS6, PTPN2, NT5DC2, KCNIP4, NFATC3, H1-10, RABEPK, ZNF585A, RORA, PRRC2A, BOK, QRICH1, ADGRL2, FIGN, TLE4, SEMA4D, SPSB1, PEMT, PBRM1, NMU, DAG1, BTN2A1, IVD, SUGP2, THOC5, N4BP2L2, SNX10, SCARB1, FBXO36, CALCB, WASHC3, ELOVL4, EFNA5, PIP4K2B, RGL1, GNAI3, ILRUN, TSLIG2, ZBTB16, GAB2, TTC28, LEPR, PCYT1A, DPY19L1, MMAB, INO80, PAQR7, ZNF100, FAM114A2, MOK, SAMD4A, ALDH1L2, CCDC66, GRK4, SH3BGRL2, PPDPF, SNAP91, MYO3B, SENP2, XKR4, DGKH, GNA11, GNL3, WNK1, IL6ST, TCAIM, MOB4, GTF2I, VPS45, MTMR11, PPTC7, SLC35F5, PTPRF, DNER, GAK, VHL, SH3RF3, USP37, SMYD4, CEBPG, MON2, CADPS, EIF2B4, NEK4, CD276, SAE1, ATXN3, HIP1R, RAB38, ST3GAL1, EI24, ADAMTSL3, ANAPC2, KIF5A, RYBP, MAP2K6, IPO9, CNTNAP4, TBC1D31, PDE10A, SCYL1, KCNH2, ZPR1, NEGR1, PDPR, SIK2, B3GALNT2, ALG9, FAIM, DST, CSMD2, RUFY2, IQSEC1, SETD6, GON4L, SNCA, DNAJC27, MRPL11, ZNF512, DLG2, LCOR, ANKRD12, MKRN2, DPY19L3, FAM13B, CRTAC1, FBXL17, BNIP3L, EML4, AMPD3, HMGN4, PNKD, MAPK8IP3, NOL4, ADAMTS6, MAPK3, MADD, CCDC57, DYM, ZCCHC10, GNAQ, SLC25A26, MAP1B, USP53, NFIL3, SCMH1, FBXL18, GBE1, DOCK1, EML2, UBE3B, CTNND1, MYT1, SLC66A3, CABLES1, WDR7, TMEM184B, USP34, CNTN5, BCL7C, TRAF3, IGSF9B, PIK3C3, DAB2IP, DAAM1, AKAP6, LIN28B, CRISPLD1, CENPX, RNF2, WBP11, GPSM1, CARMIL1, SGSM2, ZC3HC1, NCOA2, BBS2, DNM2, PTCH1, ASCC3, SERPINI1, ZMIZ2, PUS7, PBX2, BTBD7, R3HDM2, POM121, RALY, PEPD, PARK7, NCAN, NPTX1, CHMP1A, CEP295, ZFAT, TSC2, PDGFC, SLC30A9, NFIA, RABEP1, DGKB, ITPK1, NPAS2, ZNF800, PRRC2C, NBR1, SLC2A4RG, ERAP1, MRPL21, NUDT18, COMMD10, TAF11, RAF1, DDX56, TOM1, SMAD7, KCNMB2, WDR48, CDK2AP1, MECR, KPNB1, CHST10, TRA2A, CDKAL1, NFKBIL1, ENTR1, KLF12, FOXK2, DCAF1, RAB11FIP3, CDC42SE2, PKD1, GPR149, TRMU, NRCAM, TMBIM4, NOPCHAP1, CNIH2, METTL3, AGAP1, PHC1, POU6F1, EP400, WDR5, NEK11, CACNA1D, CSPG5, LINGO2, MBD4, SMG5, COX5A, PTPN9, LYPD1, TERF2, USP10, CDK5RAP1, RPS6KC1, DDX6, RNF5, ZFPM2, VCL, ZNF143, COMMD9, FURIN, CTBP1, TRIP11, ZNF318, TCEAL4, WNT3, KIAA0586, POC1B, ALPK3, SOCS5, TBL1XR1, ATAD2B, NCOA5, ADAM15, CCDC71L, ZHX3, CCDC47, KLHL3, MAGI2, C3orf38, INVS, LSM4, TRHR, PITPNM2, WASHC4, PFKFB4, UNC79, SF3B2, IKZF4, CLVS1, THOC7, ROBO1, LMNB2, ARMC8, HS6ST3, PHF20L1, SSH2, RNF150, QTRT1, HMCES, S100PBP, H2BC5, CACNA1C, NCALD, ADD1, PID1, COL21A1, TOP6BL, SCRN3, ATP6V0A1, MED27, TTLL4, SHISA5, DSCAM, GOLGA2, NBEA, GDAP2, EIF2B1, BUD13, KLHDC8B, CGGBP1, SLC8A1, LIN7C, PPP6R3, POU2F2, ZCCHC7, CACNB2, TMEFF2, ANKEF1, LCORL, MTOR, UQCC1, HDGFL2, NQO1, WDR41, FUT8, NEO1, MTARC1, ASPHD1, KIF1B, CPSF6, PSMD6, APC, EPC1, GPAM, CDK5RAP3, USP47, LDLRAD4, MRPS33, TP53INP2, RNF157, SPARC, DPYD, ASIC2, DNMT3B, ACAP2, PHTF2, LPP, SCAND3, ZMAT4, GALNT13, HEYL, TBC1D10A, ENOX1, USP3, SKI, CRISPLD2, JUND, ADGRB2, EIF2AK3, HINT3, MFHAS1, CCT3, RPS6KB1, NKAIN2, ANO3, GNB1, TENM2, ATP6V1E2, WWP1, ARHGEF7, VCAN, ETFA, SH3PXD2A, BORCS7, B4GALNT4, CADPS2, TTC7A, MAPK6, LSAMP, EIF5A2, TRIB1, SLC25A22, ANKLE2, BCL6, PURG, PSKH1, DIAPH1, CEP120, RBMS2, SV2A, PRKAR2A, IP6K1, CRY2, RALGPS1, SEPSECS, ZSWIM6, BSX, ITGA9, DNAJA3, CNTN2, DGCR8, RTRAF, RERE, FNIP1, JMJD7-PLA2G4B, FTCDNL1, MAST4, SH3D19, SF3B3, BIRC6, FXR2, PTGFR, PRKCA, RBM6, VPS37B, CRB1, TBC1D10B, KLHL21, PXDNL, UBN1, SHARPIN, CNOT1, JARID2, ZFX, WARS2, MTA2, ANKS1A, ECHDC1, CCDC68, UQCRH, YWHAB, CCN1, ETV5, SREBF1, ZFP36L2, METTL15, GPN1, ABCC5, AP3B1, INPP5E, SPEG, SDCCAG8, OTUD7A, HCN1, ZBTB37, SCAP, FTO, ZRANB3, IQCH, KIT, HMGA1, NHSL3, MARK4, NUP54, BTBD2, XRN2, TRIM56, OGFOD1, HDAC5, SH3GL3, MPPED2, SFXN2, PLA2R1, CDYL2, VPS33A, KLF3, DOK5, TUBA1C, CELSR3, BBS7, BEND7, GLYR1, MAST2, IQCK, PPP1CB, GUCY1A2, ARMH4, GRIA1, LSM2, ANKS1B, TRIM65, NDUFAF6, MINK1, SLC24A3, EXOC7, PRPF40B, DCP1B, MAP4, CEP41, PCSK1, FAM219A, DYSF, DCUN1D4, NSFL1C, HERC1, ABCC10, GPN3, DHX8, ERCC6L2, MAST3, VANGL2, FAT3, MAPK4, PPP1CA, CTNNA2, NSD1, CUX1, SUPT3H, ACTR3, SFI1, CRADD, TEX10, UBOX5, ADAMTS19, CARM1, MEF2A, WNT4, USP49, RGS17, PCBP3, SHQ1, REXO4, RAB11A, COL9A2, PJA1, PUM3, PKP4, SPTBN1, ZNF322, TMOD2, CNTN4, PHAF1, ZNF436, KIF16B, FBXL16, CABP7, HACL1, ATP5F1E, NUP205, PIGK, THAP4, MFSD2A, AGAP3, SYN3, ZNF148, PRKG1, EXT1, INO80E, MRAS, VPS4A, KIF1C, CELF1, PDCD6, BTBD10, ADAP2, TEX264, LEPROT, CHD8, EIF4A1, MAU2, SGCD, ANKRD44, DIABLO, ARHGEF26, DNAJB4, AP3M1, EIF2S2, TOX4, RTL9, CDC27, DNM1, POLR2A, GID4, RING1, RFT1, RGP1, CAMKMT, STK33, TUT7, HPS5, PCNX1, GCK, UBXN7, LUC7L, C6orf62, MYT1L, PPP1R3B, TENT5A, STIP1, PDXDC1, MAPKAPK5, CACNA1H, ACYP2, EP300, ZNF335, RPGRIP1L, RIMS2, OTUD4, KAT5, SSR2, TLK2, ESR1, TGFBRAP1, TUBA4A, MED13L, PLEC, DIXDC1, TIAM1, DNALI1, PIPOX, SRPK2, PDIA2, MPHOSPH9, SP1, LMAN2, RASA2, VAV3, PDE3B, NLGN2, DNAJB2, DDX20, SCN1A, SIPA1L1, MEGF9, RBMS1, ACTR1B, SYNDIG1, BMPR1A, DDX42, GIGYF2, COG8, ASTN1, RPH3A, RFTN2, PLCB1, PDE4D, FAM53C, SLC9A5, C17orf58, RBL2, ARL14EP, MICAL3, PSMA5, PASK, PTPN11, NPR3, RHOA, RETREG3, RPAIN, RARS1, WBP1L, PPARD, PROX1, PRPH2, YEATS4, HIVEP1, SPATA18, NAV3, BCL2L11, GTPBP2, ZNF184, CIC, STAT5A, NAALAD2, EXOC4, CNTLN, GALC, CEP44, CAP2, BMPR1B, FEZ1, TP53INP1, FAM193A, PLCD4, EPB41L1, EIF4G1, PLEKHA1, KAT8, INSR, RSBN1L, BRD3, AIFM2, ZMYM6, ACVR1C, NAGLU, CMSS1, UVSSA, UBE2L3, C1orf52, NRXN3, ANKRD27, TBC1D14, CKAP5, ZKSCAN2, ARFGEF1, PRELID1, PAM, UBTF, DGKZ, RNASEH2B, MTFR1L, SOX5, TTI2, GORAB, ANO10, DPH6, ELAVL4, ST7L, RXRG, DGKI, PIK3R1, IFT56, MAPKBP1, TMEM196, CPNE4, KLHL20, XKR6, PHC2, FAM120A, PLEKHA7, SF3A2, KLHL8, TGFB2, TMEM120B, CPD, TET1, POR, TAP2, HCRTR2, DKK3, CDH12, MTRFR, GRID1, AAGAB, IGFBP3, SOBP, SNX11, UTRN, PPIF, NFS1, MAP2K7, BACH1, ETV6, CDC16, RBKS, CYBRD1, BAD, STK36, CERS5, POM121C, FABP6, TMEM60, LRFN2, CNPPD1, MAD2L1BP, SSH3, ELF2

Column: 41467_2026_76688_MOESM14_ESM.xlsx-Table_S12-Supplementary_Data_12_-_for_Figure_6b_and_Figure_7
Genes (550): TNFRSF1B, PTGIR, GPR176, OSMR, OR13C3, CCKAR, TNFRSF14, S1PR2, CCR1, TBXA2R, ADGRF4, TLR10, PGR, HCRTR2, OR2C1, OR3A1, PTGER4, CD27, IL17RE, TNFRSF21, OR9Q1, IFNAR2, CELSR1, VIPR1, IL31RA, TAS2R43, OR5A1, IL17RD, IL33R, TLR5, CLEC7A, PROKR2, RXFP2, OR1S2, IFNGR1, GPR6, OR1L8, HTR1B, HTR1F, EDNRA, P2RY12, IL1RAPL1, IFNLR1, ADGRD1, NMUR2, PTH2R, F2RL1, ESR2, OPRM1, IL1RAP, ADRB3, CLEC2B, GPR12, OR2M3, ADGRG3, GRM5, GPRC5B, PRLR, TPRA1, OR13C2, GPR27, ADCYAP1R1, IL18R1, PTGDR, IL1R1, IL6R, OR6B1, OR10G4, NR0B1, HCAR1, NLRX1, HTR4, HTR6, NLRC5, HTR7, C5AR1, SSTR1, ACKR2, MC2R, TRHR, GPR83, PTGFR, OPN1SW, GPR75, HRH4, NTSR2, MRGPRX2, FFAR4, GALR2, LGR5, HTR2C, OR2T33, EPOR, NR1D1, IL4R, IL13RA1, FZD7, NR3C2, NR4A2, CRHR2, OR9G1, GNRHR, PPARA, HTR5A, F2R, OLR1, CCR5, ADRA2B, TNFRSF17, OR51B2, CXCR4, HTR1A, GRM4, TLR6, GPR85, HRH3, GPR107, ADRA1B, GPR132, OR2A7, NR2E1, CLEC12B, RIGI, HRH2, OR6P1, GIPR, OR2AE1, GPR22, FZD9, TLR1, GPR88, CD209, OR56A5, FZD3, OR1F1, NPBWR1, GPR171, AGTR1, CRHR1, GPR3, TAS2R5, RAMP3, CX3CR1, DRD5, NLRP13, GPR146, RELT, OR4D5, ADGRG6, GPR157, FAS, GPR183, ADGRG1, PTH1R, ADGRE5, NR1H2, MCHR2, NR1D2, TAS2R9, OR8D1, ESRRG, XCR1, OR2AK2, CIITA, GPR148, ADRA1A, SIGIRR, CYSLTR2, GLP1R, TNFRSF13C, ADORA2A, OR52K1, TLR4, NR2F2, TAS1R1, TSHR, IL21R, GPR108, OR2AJ1, GRM8, ACKR3, PRLHR, OR4C46, OR2J3, S1PR5, OPRL1, OR2AG2, OR10K1, MRC1, GRM2, GPR15, ADGRG5, OR4E1, GPR162, OR2K2, ADGRV1, OR4D2, NPFFR2, TNFRSF19, QRFPR, P2RY2, IL1R2, IL18RAP, CMKLR2, NR2F1, ADORA3, TNFRSF11A, SMO, VDR, DRD4, NAIP, TAS2R30, CHRM3, RAMP2, OR10Z1, GPR139, NLRP8, OR2L13, GPR78, CCKBR, CLEC2D, NR5A2, NR1H3, GPR84, MTNR1A, GPR150, CCR6, NLRP3, IL1RAPL2, LPAR4, OR56A1, OR51I2, GPR21, OR10J1, TAS2R4, OR8J3, GRM3, SSTR2, MRGPRE, RGR, OR1A1, THRA, GPR37, IL17RA, IL22RA1, GABBR2, FZD6, TNFRSF10B, CNR1, CLEC4D, OR2T2, GALR1, TNFRSF12A, TACR1, ESR1, IL17RB, OR8K3, P2RY13, OR5B12, OR2L5, OR7D2, IL13RA2, GRM6, TNFRSF25, HCAR3, IL15RA, LTBR, GPR45, GPR50, CHRM4, CELSR2, IL10RB, BDKRB2, GHSR, IL20RB, OR2W3, ADGRL1, CCR9, EDA2R, IL20RA, TLR7, TLR2, DRD1, IL5RA, GRM1, GPBAR1, OR52H1, TLR8, APLNR, GHR, OPN5, ADGRE1, PTGER2, NR3C1, GPER1, GPR63, IL10RA, NR2C2, CALCR, NLRP14, RORA, NPY2R, MRC2, KISS1R, OR51B4, GPR119, MRGPRX3, AVPR1A, LEPR, LTB4R, RARB, THRB, NMBR, NPY1R, ADORA1, NGFR, PTGER3, OR13C9, OR2L8, DRD3, BRS3, OR7C1, ADGRL4, NLRP2, PTAFR, OR2T8, NLRP10, FZD1, ADRA2C, MC3R, OR52N1, RARG, OR2L2, ADGRF5, GPR137C, TNFRSF1A, OR51I1, GPR52, GPR156, OR10G3, ADGRD2, CHRM1, F2RL3, NPFFR1, FZD8, GPR19, CMKLR1, RAMP1, OR9A4, IFIH1, RXRA, GPR158, GPR68, F2RL2, MCHR1, OR14C36, OR2A5, OR2A12, S1PR3, RORC, OR1B1, CNTFR, RARA, LGR4, TAS2R50, SCTR, ADGRL3, IL6ST, OR7A5, LPAR6, OR8D4, NPY5R, FPR1, RRH, OR2M5, OR5B21, IL12RB2, OPN3, GPR143, TNFRSF4, HTR2A, DRD2, OR51A2, S1PR1, GPR61, TAS2R3, TNFRSF10A, HTR1E, ADGRA3, OR2C3, EDNRB, INSR, GABBR1, OR52E6, MC4R, ADGRB1, LPAR1, TAS2R19, PLA2R1, GPRC5C, ADGRG2, TAS2R46, GPR65, OR52B2, CHRM2, TLR3, TAS2R7, GPRC5A, OR5P2, OPRD1, OR9Q2, GPR35, LTB4R2, NOD1, OR4D1, MPL, GPR34, CALCRL, NR2F6, ADGRF3, IFNGR2, GPR4, OR3A2, TAS2R20, OR10G7, PPARG, LPAR2, OR13C4, MRGPRF, OR52E1, TAS2R13, AR, GPR173, NLRC3, CLEC5A, OR2T6, TACR3, PROKR1, TNFRSF10D, ADRB1, OR2L3, P2RY14, NLRP12, FZD5, OR5H14, OR2D2, OXGR1, SSTR5, FPR3, P2RY11, NR6A1, RXFP3, ADGRB2, TNFRSF10C, PTGDR2, HNF4G, ACKR1, ADGRE2, ADRB2, LIFR, IL36R, GPR101, OR1N1, NR4A3, CASR, OR52N5, P2RY4, GPR149, GRM7, P2RY1, CHRM5, ACVR1C, IL11RA, NR2C1, OR52I2, OR51B5, LHCGR, VN1R1, GHRHR, MC1R, ADGRL2, LPAR5, ADGRA2, OR1J2, C5AR2, GPR179, HRH1, EDAR, GPR137, GPR26, LGR6, CSF2RB, CCR10, NR1I2, GPR37L1, C3AR1, ADRA2A, NTSR1, ADGRA1, OPRK1, IL27RA, GPR17, RXFP1, OR6A2, ADRA1D, OXTR, RXRG, OR4K13, HCRTR1, TAS2R31, GPR62, GPR161, NR4A1, OR5AU1, ESRRB, RORB, GPR137B, OR52A5, RXRB, P2RY6, ESRRA, VIPR2, TAS2R8, CELSR3, OR2T12, GPR153, PPARD, GPR82, GPR39, CXCR2, LY75, GRPR, ADGRB3, OR52E8, NLRP1, TAS2R60, PTGER1, FZD4, CD40, GPR135, IL17RC, OR2AG1, SSTR3, NLRC4, TAS2R10, OR56A4, OR2M4, DHX58, IFNAR1, OR8H2

Column: 41467_2026_76688_MOESM14_ESM.xlsx-Table_S12-Unnamed_1
Genes (551): GPR83, F2RL3, OR3A1, CHRM4, TNFRSF10C, HCRTR1, XCR1, RARB, GPR173, CX3CR1, TAS2R50, GPR176, OR2T33, OR56A4, PGR, TAS2R14, LPAR5, TNFRSF19, IFIH1, OR9A4, TAS2R46, MRGPRF, ESRRG, CASR, OR2C3, GRM4, GPR39, NLRP8, LTBR, ADGRL3, OR2C1, NTSR1, PTAFR, LEPR, GPR107, OR4D1, GPR62, CELSR2, PRLR, NMBR, TACR3, FZD8, ADGRG1, SSTR2, GPR108, NGFR, FPR3, ADRA2B, CALCRL, NPBWR1, PTGER3, LPAR4, OR8J3, IFNLR1, GRM8, IL1RAPL1, HTR5A, TLR1, PTGDR, AGTR1, NPFFR2, FZD7, GHR, TAS2R3, TLR3, TLR2, SIGIRR, AVPR1A, TNFRSF14, TNFRSF12A, RAMP1, NR2F6, DRD2, CLEC4D, TACR1, OR52E8, P2RY13, ADRA2C, GPR179, NR1H3, NLRP2, CHRM3, OR13C2, ADGRA1, TAS1R1, RIGI, GPR158, CCR10, P2RY12, OPRD1, OR10G4, MRC1, GPR68, FZD9, TSHR, GPR135, OR1S2, CHRM1, NLRP12, MRGPRX2, OXTR, CIITA, CD40, LGR5, S1PR1, VN1R1, GRM2, OR2T12, PROKR2, MRGPRX3, NPY2R, CD209, TBXA2R, ADGRG5, SSTR3, OPRK1, IL6R, LPAR2, OLR1, CMKLR2, HRH4, GPR161, ADGRB3, TAS2R60, HCRTR2, MCHR2, ESR2, OR51I2, GPRC5B, PROKR1, NLRP10, GRM7, NR1D1, GPR85, P2RY4, CCR5, TNFRSF21, ADGRG6, TLR5, ADGRG3, CYSLTR2, ACVR1C, NR4A3, IL22RA1, GPR21, PRLHR, CHRM2, FZD5, C5AR2, OR51B4, IL18R1, TNFRSF11A, OR52I2, CLEC2B, OPN5, DHX58, GPR146, OR51I1, OR2AK2, GPRC5A, TNFRSF25, SCTR, TAS2R30, CCR9, EDAR, GPR75, ADGRL1, ADGRL2, OR2A7, RXRB, GPR35, ADRA1D, OR51A2, VIPR2, GPR4, ADGRV1, FAS, CRHR1, ADGRE2, HRH1, IL18RAP, IL10RB, ADGRA3, GPR26, NPY1R, TNFRSF17, PTH1R, PTGER4, RRH, NR2F1, ADGRE1, OR7C1, NR1H2, OR2K2, GPR63, CXCR4, C5AR1, GHSR, GPR156, CHRM5, RORC, IL17RA, GPR19, IL31RA, GRM3, OR2M4, GPER1, TNFRSF10B, HTR6, GPR137C, ESRRB, GPR50, CRHR2, IL20RA, TAS2R19, NLRX1, GPR149, THRA, OR10G7, OR2L13, RORA, OR1A1, NOD1, PPARD, OR1N1, GPR78, OR8D1, HCAR1, THRB, OR2AG2, TAS2R5, OR5B12, OR10G3, OR1L8, ADGRG2, PTGER1, NLRC3, MRGPRE, OR2T8, MRC2, OR4C46, NR2F2, HCAR3, GPR37, GPR22, NR1I2, IL1R1, OR52A5, TAS2R13, IL5RA, TLR7, VDR, GPBAR1, HRH2, NLRP1, IL17RE, RXFP1, GPR37L1, RAMP2, NMUR2, APLNR, ADRB2, IL4R, GPR27, NR2C2, RXFP3, NR1D2, LPAR1, OR2AJ1, HRH3, OR56A1, NAIP, OR3A2, GPR162, IL17RD, GPR137B, IL1RAPL2, VIPR1, IFNGR2, OR4E1, LTB4R, OR10Z1, OR51B5, F2RL1, CCKAR, IFNGR1, OR52E6, OR6B1, QRFPR, RELT, OR52B2, GPR34, CCR6, OR13C3, NR2C1, GPR171, LHCGR, IL11RA, MC1R, GPR52, OR2A5, ADRB3, OR2L3, OPRL1, ADGRB1, PTH2R, TAS2R43, SMO, ADGRD1, ADGRE5, GPR119, CLEC7A, HTR1B, NR4A2, TNFRSF10A, TAS2R8, GABBR2, GPR143, OR2D2, GALR1, ACKR2, TNFRSF10D, OR5B21, IL1R2, OR56A5, CD27, P2RY11, GRM5, FZD1, RARA, S1PR5, TAS2R10, ADORA3, PTGIR, PTGER2, OR13C9, SSTR1, OR1F1, ADGRA2, CSF2RB, GPR150, TLR10, GPR157, LTB4R2, NLRC4, NR0B1, INSR, LGR6, GPR139, NR3C2, TLR8, GPR153, MCHR1, OR52E1, RXFP2, TAS2R7, GPRC5C, RAMP3, NLRP13, OR10J1, C3AR1, GPR132, CCR1, ADRA1B, OR2T2, F2RL2, S1PR2, ESR1, GPR12, NPFFR1, BDKRB2, GHRHR, RARG, LPAR6, TAS2R4, OR8K3, CNTFR, GRM6, NTSR2, ADORA2A, OR2M5, OR5P2, MTNR1A, NLRP3, CLEC5A, OR2AG1, OR9Q1, HTR4, OR2L5, TNFRSF4, RORB, S1PR3, TAS2R31, AR, GPR17, OR2W3, GIPR, PTGDR2, OR52H1, TLR6, P2RY14, RXRG, OPN3, OPN1SW, PTGFR, OR2L8, CCKBR, ADGRD2, ADCYAP1R1, DRD5, GLP1R, NLRC5, OR5A1, CELSR1, OR4D5, IL36R, OR5AU1, FPR1, TRHR, LIFR, GRPR, GNRHR, OR13C4, OR4D2, MC2R, NR6A1, OR9G1, HTR2A, IL17RC, OR2M3, GPR148, BRS3, OR8D4, GPR137, OR52N1, OR5H14, OR2J3, KISS1R, OR9Q2, DRD3, ADGRB2, GABBR1, EDNRA, ADGRL4, HTR2C, IFNAR2, IL12RB2, MPL, IL1RAP, CLEC2D, TNFRSF1B, DRD1, NPY5R, HNF4G, FZD3, CALCR, NLRP14, P2RY1, OR2T6, ACKR3, DRD4, OR1B1, PPARA, ADORA1, ADGRF3, P2RY2, OR10K1, LY75, OR1J2, GPR3, GPR88, OR51B2, GPR6, OR2L2, GPR61, RXRA, LGR4, ADGRF4, IL13RA2, IL6ST, FFAR4, CMKLR1, PLA2R1, SSTR5, FZD4, CLEC12B, PPARG, HTR1E, EDA2R, EPOR, GPR15, TAS2R9, IL10RA, IL27RA, IFNAR1, HTR1A, IL13RA1, NR2E1, OR2A12, HTR1F, NR5A2, CELSR3, P2RY6, GPR82, GPR101, MC4R, OSMR, ADRB1, ADRA1A, GPR84, FZD6, GPR65, OXGR1, ACKR1, GPR45, OR7D2, NR4A1, OR6A2, F2R, OPRM1, IL17RB, MC3R, ESRRA, ADRA2A, GPR183, OR8H2, IL20RB, HTR7, GALR2, OR7A5, TLR4, OR6P1, EDNRB, NR3C1, OR14C36, TNFRSF1A, OR2AE1, TPRA1, OR4K13, TNFRSF13C, ADGRF5, CNR1, TAS2R20, GRM1, IL33R, RGR, IL15RA, IL21R, OR52K1, OR52N5, CXCR2
